Gene lists read by software from the paper's tables and supplementary files (Rummagene). Names were converted to human gene symbols, whatever the organism studied; row order is not kept.

Genes (23): ANK1, ATP13A3, AXL, BMP2, CA10, CACNA1G, COL15A1, FGF7, FOS, IL33, ITGAV, MEOX1, MYOZ2, NME3, PALB2, RANBP1, RAP1B, RET, SFRP4, SORT1, SPON1, TDG, TNFSF10
Column: fgene-14-1215232.nxml--Cluster_N_1
Caption: promising by applying the priority model to fixed tissues, as noted in the table (**Table 2**)  The most promising genetic head data prioritization-models for the four clustersEmbryonic devSPON1IL33RANBP1ANK1PALB2MYOZ2MEOX1BMP2COL15A1ITGAVATP13A3TNFSF10FGF7RETFOSAXLSFRP4GDF15CCL4TDGSORT1SPRY1

Genes (22): ANK1, ATP13A3, BMP2, BTG2, CA10, CACNA1G, COL15A1, FGF7, FOS, IL33, ITGAV, MEOX1, MYOZ2, NME3, PALB2, RANBP1, RAP1B, RET, SFRP4, SORT1, SPON1, TNFSF10
Column: fgene-14-1215232.nxml--Unnamed_1

Genes (21): ANK1, ATP13A3, BMP2, CA10, CACNA1G, COL15A1, FGF7, FOS, IL33, ITGAV, MEOX1, MYOZ2, NME3, P2RY14, PALB2, RANBP1, RAP1B, RET, SFRP4, SPON1, TNFSF10
Column: fgene-14-1215232.nxml--Unnamed_2

Genes (22): ANK1, ATP13A3, AXL, BMP2, CACNA1G, COL15A1, FGF7, FOS, GDF15, IL33, ITGAV, MYOZ2, NME3, PALB2, RANBP1, RAP1B, RET, SFRP4, SPON1, SPRY1, TDG, TNFSF10
Column: fgene-14-1215232.nxml--Unnamed_3

Genes (22): ANK1, ATP13A3, AXL, BMP2, CCL4, COL15A1, FGF7, FOS, GDF15, IL33, ITGAV, MEOX1, MYOZ2, PALB2, RANBP1, RET, SFRP4, SORT1, SPON1, SPRY1, TDG, TNFSF10
Column: fgene-14-1215232.nxml--Unnamed_4

Paper: PMC10603191
